Source: Rummagene, which extracts columns of genes from supplementary tables. Genes are given as human symbols even where the study used another organism, and not in the table's order.

Genes (9): GRIK4, GRIK5, GRM1, GRM5, GRM7, HOMER3, MTOR, RPS4X, SYN3
Column: 12868_2017_Article_376.nxml--Protein_ID
Caption: for multiple testing, 5 mouse genes related to plasticity, Arc, Fmr1, Ndor1, Shank1, and Slc6a**3**  Biomarkers significantly upregulated by vortioxetine in rat frontal cortex (VEH vs. VOR)CCG2CCG6CCG8GRIK4GRIK5GRM1GRM5GRM7HOMER35-HT1BMTORSpinophilin/NEB2KPCASYN3

Paper: PMC5543755
